Paper: PMC6156083
Source: Rummagene, which extracts columns of genes from supplementary tables. Genes are given as human symbols even where the study used another organism, and not in the table's order.

Column: elife-38839-supp4.xlsx-primers-Unnamed_0
Caption: Oligonucleotide sequences.Primers used for CRISPR/Cas9 targeting and genotyping are displayed
Genes (21): TEX261, EDF1, CHD1, CNR2, SLC39A7, ARPC4-TTLL3, ATG101, PIK3C3, ZNF703, USP22, VPS33A, ASB1, COMMD3, ACTR3, PPP4R2, SAR1A, FGF11, SREK1, ANTXR1, VPS16, PFN1

Column: elife-38839-supp1.xlsx-spectral_counts_BFDR_1-Unnamed_1
Caption: were specifically labeled (Bayesian FDR ≤ 1%) by PCSK9-BirA* relative to control bait proteins (**Supplementary file 1**)  BioID of PCSK9-interacting proteins.Spectral counts are listed for prey proteins identified from streptavidin-purified lysates of cells expressing fusions of BirA* with GFP, PCSK9, A1AT, SAR1A, and SAR1B. Gene Ontology enrichment analysis (Ashburner et al., 2000; The Gene Ontology Consortium, 2017) is displayed for candidate PCSK9 cargo receptors
Genes (621): GJA1, STX17, ERO1B, TMEM214, B4GALT3, SLC3A2, SENP2, TAPT1, B3GLCT, IARS2, ATP2B1, TMEM33, ATP2B4, FRAS1, SENP1, SLC35B3, SSR4, MAGT1, ACSL3, RMDN3, CXADR, PDIA5, P4HA2, STOM, LPCAT2, P4HA1, GLG1, SEMA4C, KCNB2, SLC35A2, VAPA, SLC30A5, HMOX2, RINT1, PRKCSH, VAMP3, SLC27A3, AKAP1, ALG9, POGLUT3, LMNB2, AP2S1, BCL2L13, RPS7, LRRC59, MPZL1, RPN2, SEC23IP, GOLIM4, CERS1, DHRS1, EMD, NOTCH2, PRKCH, LRRC57, CALR, SURF4, KIAA0319L, ARF1, FKBP10, DOLPP1, DNAJA2, SRP9, ERO1A, IKBIP, RFT1, SFXN1, SSR1, COL14A1, TMX4, TFRC, SLC30A9, LTAP1, FAM114A2, NCSTN, SCAMP4, MACO1, PLOD3, HYOU1, NUCB1, UNC93B1, PDIA4, DSG2, MMGT1, ADPGK, DHRS13, SLC38A1, SPRY4, FBXL4, HSD17B12, NCLN, LSG1, STEAP3, TP53I11, CYB5B, TMEM109, TOR1AIP2, ITGA2, CYP51A1, CDCA3, ERAP2, SACM1L, SEC61B, VPS13A, NUP155, APMAP, ARMC10, SDF4, ERAP1, OSBPL8, PLCH1, SEC24C, PIGS, PHB1, TUBB4B, ERP44, LMAN2, ACTN3, TMEM209, SGPL1, SUCO, TOR1A, FAF2, TMPO, BET1, GXYLT1, SEC16A, DNAJB12, MTDH, LRP8, PTDSS1, CHID1, TMEM9, P3H1, SERPINH1, RABAC1, ARFGAP2, ABHD12, MIEF1, YIF1A, TMEM35B, FAM20B, NUP42, EMC7, ELOVL2, NDC1, NUP210, SLC27A2, POGLUT2, VAMP2, SMCR8, DDHD2, ITPR2, UGT8, SYAP1, PRXL2A, STT3A, CLGN, SCAMP1, GPHRA, C6orf47, SUN2, IGF2R, GOSR1, LAMTOR1, ROR2, MANF, GALNT2, SFT2D3, SEC31A, RUSF1, CREBBP, ACBD5, EMC8, SYNE2, POFUT1, NME2, SLC20A2, WFS1, TMED4, MINPP1, UBE2J1, ODR4, EPHA2, DGKE, SLC7A1, SLC25A3, STOML3, MXRA7, TFG, EP300, SEL1L, MTARC1, ITGB1, ARL6IP4, SSR3, ITPR3, MROH8, BET1L, AMIGO2, SPCS1, SRPRA, BNIP3L, CACNG6, RAB15, VANGL2, DSC2, EI24, VEZT, CLN8, ITPR1, NBAS, PRDX4, ARL6IP5, TMEM131, PRKCD, TMCO1, RAB35, LBR, TMEM97, HSPA13, MFF, ZFPL1, UFL1, TMED9, REEP5, ZFYVE27, HSPA5, CNPY2, POR, RAB3A, PLOD1, LRRC8C, THEM6, CDC23, SCAMP2, TOMM22, DNAH5, LMNA, MOXD1, PGAM5, SMC2, SCFD1, NUP107, STIM1, ARHGEF18, SLC6A15, PRKD3, AAAS, STX18, EXD2, DNAJC1, MBOAT2, CLPTM1L, AFG3L2, ATP6AP2, MCAM, ARFIP1, SPCS3, LMAN1, MLEC, ITPRIP, TBL2, RAP1A, TACC1, PEX3, SIL1, OSBPL9, NSUN4, SLC4A7, VAT1, RRBP1, AGPAT1, HK1, USP33, LYSMD3, NOMO2, SLC33A1, SNX6, ACBD3, TTC17, RCN1, SLC35D1, TMEM115, CYB561D2, WLS, TMF1, SIPA1L1, PIGW, PRDX3, HS2ST1, GSPT2, SPCS2, CHPT1, PCYOX1L, PTPN1, BRI3BP, STX5, KRT23, TPD52L2, ST7, TECR, SUN1, USE1, DNAJB11, MAN2A1, PTPN2, RAB1A, VLDLR, CCDC47, ADCY9, PRSS1, SLC25A1, VAPB, ATP2A2, FUNDC2, LIFR, SLC12A4, SNAP29, RAB3GAP2, UBIAD1, TOR1AIP1, SEC11A, CLCC1, OCLN, HSDL1, MYDGF, ERGIC3, ATP13A1, CHP1, MTARC2, CAMLG, B4GAT1, TYW1, TEX264, GANAB, SLC25A5, CALU, ADAM17, CANX, CANT1, STIM2, SLC30A6, SLC9A1, PRAF2, LRIG2, CHCHD3, ABCD3, NUDT19, SERPINA12, HACD3, RETREG1, MTFR1, TYW1B, RAB3GAP1, GOLGA3, PPIB, BSDC1, CLCN7, ESYT2, TTC13, YKT6, SNX5, VRK2, EBAG9, ARF5, CERS5, CEMIP2, STT3B, VMP1, C2CD2L, ATP5F1A, TMEM38B, MOGS, JAG2, NUP35, LMF2, FNDC3A, KTN1, DEPDC1B, ZC3HAV1, SAR1A, USP30, MIA2, LNPK, QSOX2, CYB5R3, TRPM4, HLA-C, REEP6, REEP4, COLGALT1, TMTC3, COL6A5, LSR, MESD, SNX19, CISD2, LEMD3, TDRKH, GOSR2, MAVS, APBB1, EBP, FKBP8, PLD3, VKORC1L1, MBOAT7, BCAP31, TMEM230, TMX2, DNAJC10, SLC6A8, PEX19, TMEM201, CNPY3, SLC35A3, SLC26A11, SNAP23, NUP160, ANKLE2, UGGT2, RAB18, EIF5AL1, RPN1, SLC39A14, RHOT2, LAMB1, ANO10, SEC63, CRTAP, PLXNB2, SRPRB, PEX11B, SMIM12, GPHRB, RTN3, LMNB1, GOLGA5, UBXN8, RTN4, DHCR7, TXNDC12, GRAMD1A, LNPEP, EDEM3, TEX2, UBXN4, NOMO3, APP, GGT7, PKMYT1, LAMC1, SEC13, DNM1L, PDZD8, SLC38A2, SUMF2, RAB23, SLC4A10, CDKAL1, RAB7A, BSG, EMC1, NUCB2, VANGL1, SNAP47, VAMP7, DNAJC3, FAM91A1, HSP90B1, SLC26A2, LPCAT3, RAB11A, NME1, B3GALT6, TRIM13, RPL8, RABL3, SLC30A7, SNX3, NUS1, SLC12A2, RPL27, TMEM43, INF2, CCDC134, SMPD4, ATL1, RAB11B, SCD5, DNAJC16, PDIA6, ALDH3A2, ARF3, MTFR1L, ARF4, ARHGAP1, TMED10, GPAT4, ANO6, CAV1, ERLIN2, SLC27A4, TMEM87A, HLA-A, GPAT3, FKBP2, TMEM263, PIGU, PGRMC2, GBA2, SLC39A10, SEC22B, SACK1B, PRR11, MOSPD2, GYS1, ARFGAP3, LPCAT1, NSDHL, CYB5A, RAB3D, CHMP7, GPX8, TMX1, NECTIN2, PDE3B, SLMAP, FAM177A1, SEC24B, RAP1B, OCIAD1, SCARB1, PGRMC1, RCN2, DNAJC11, CPNE8, BNIP1, P4HB, SELENOS, RAB6A, REEP2, TRIP11, SOAT1, RER1, NME1-NME2, TOMM20, GGCX, POM121C, SMPD2, RHOT1, SLC75A1, CKAP4, PCYOX1, TBC1D5, STX8, ABCB1, COPB1, PLXNA1, VPS45, HM13, TXNDC5, RAB33B, PIGT, PDXDC1, ATP5F1B, FADS2, DHRS7, ESYT1, MIA3, TMED8, TMX3, RAB29, NENF, SCD, ASPH, TMEM41A, ARF6, DDOST, ZMPSTE24, WDR41, CERS2, DDRGK1, PLOD2, RAB27A, ICMT, AREL1, POGLUT1, JPH1, SEC24A, TRPM7, LRPAP1, BTN3A3, SLC16A1, RHBDD2, TXNDC16, UGGT1, VMA12, GORASP2, BTN3A2, STBD1, EIF2AK3, ERP29, PBXIP1, ATPAF1, CISD1, APOL2, YIPF5, TMEM53, CPD, ATP1A1, PREB, CDK5RAP3, AUP1, PDIA3, ADIPOR2, FDFT1, MIGA1, RPS27, PGS1
